Paper: PMC9599458
Source: Rummagene, which extracts columns of genes from supplementary tables. Genes are given as human symbols even where the study used another organism, and not in the table's order.

Column: biomolecules-12-01383.nxml--Unnamed_0
Caption: osteoclasts and its mechanisms to better treat osteoclast abnormalities in diseases such as RA (**Table 1**)  Role of activating the calcium-permeable channel in RAASICASIC2aASIC3TRPMTRPM8TRPCTRPC5TRPC6TRPVTRPV2TRPV4TRPV5P2XROther channelPiezo1
Genes (9): ASIC2 TRPC5 ASIC1 TRPC6 TRPV5 TRPV2 ASIC3 TRPV4 TRPM8
